Gene lists read by software from the paper's tables and supplementary files (Rummagene). Names were converted to human gene symbols, whatever the organism studied; row order is not kept.

Genes (240): ADPGK, AHRR, ALPK2, AQP9, ATP6V0D2, B3GNT5, BACH2, BANK1, BCL2, BLK, BMX, BTG1, BTLA, C3AR1, CALCA, CAPN3, CATSPERD, CCDC62, CCL3, CCL4, CCL5, CCNO, CCR1, CCR2, CCR6, CCR7, CCR9, CD160, CD19, CD2, CD200R1, CD22, CD226, CD244, CD247, CD27, CD28, CD300A, CD300LB, CD300LD, CD3D, CD3E, CD3G, CD40, CD6, CD7, CD72, CD79B, CD96, CDH17, CEP97, CLEC1B, CLEC4E, CLNK, CMA1, CNR2, CPA3, CR2, CRTAM, CSF2, CSF3R, CST7, CTLA4, CTSW, CXCL10, CXCR2, CXCR3, CXCR5, CXCR6, CYP11A1, CYSLTR1, DDX60, DMRTA1, EGR2, EIF2AK4, EOMES, F10, FAM167A, FCRL1, FCRLA, FGR, FOSB, GARIN3, GATA1, GDPD3, GIMAP1, GIMAP5, GIMAP7, GNGT2, GP1BA, GPR171, GPR174, GPR18, GPR34, GPR35, GRAP, GZMA, GZMB, GZMK, GZMM, H1-4, HAL, HAVCR2, HCK, HEMGN, HERC6, HK3, HPGDS, HSF2, HTRA4, HVCN1, ICOS, IFNG, IGSF6, IKZF1, IL12RB1, IL12RB2, IL18BP, IL18RAP, IL1B, IL2, IL27RA, IL2RA, IL2RB, IL33R, IL7R, IRF4, ITGA2B, ITGAE, ITGAM, ITGAX, ITK, JAK3, KCNK13, KEL, KLK8, KLRC1, KLRD1, KLRG1, KLRK1, KMO, KYNU, LACC1, LAG3, LAIR1, LAT2, LAX1, LCK, LCT, LEF1, LFNG, LIF, LIME1, LPXN, LTA, LTB, LY9, LYL1, MCOLN2, MCOLN3, MS4A1, MS4A2, MX1, MYB, MZB1, NAPSA, NCR1, NFAM1, NFE2, NIBAN3, NKG7, NLRC3, NMRK1, OLR1, P2RX1, P2RY14, PAX5, PBX4, PDCD1LG2, PGLYRP2, PIWIL2, PKD2L2, PLAU, PLD4, POLN, POU2AF1, PPP3CC, PRF1, PRSS16, PTGER3, PYHIN1, RAB44, RASAL3, RCBTB2, RGS1, RGS18, RNASE6, S1PR5, SAPCD2, SELL, SEMA3D, SH2D1A, SKAP1, SLAMF6, SLAMF7, SLC15A1, SLC15A3, SLC18A2, SLC9A9, SLFN5, SPEF2, SPIB, SPNS3, SPO11, ST8SIA1, TAL1, TBC1D10C, TBX21, TBXAS1, TCF7, TG, THEMIS, TLR1, TLR7, TNFRSF13C, TNFRSF18, TNFRSF25, TNFRSF8, TNFRSF9, TNFSF11, TNFSF4, TRAT1, TSPAN32, TXK, UBASH3A, XCL1, XKRX, ZAP70, ZBTB32, ZG16
Column: JCB_202001134_TableS3.xlsx-Sheet1-Gene
Caption: the teNK population corresponded to a resting NK cell phenotype (Fig. 3 G and **Table S3**)  lists genes from ImmuCC used to determine active and resting NK phenotypes  Click here for additional data file

Paper: PMC7480097
